Paper: PMC13621241
Gene lists read by software from the paper's tables and supplementary files (Rummagene). Names were converted to human gene symbols, whatever the organism studied; row order is not kept.

Column: Table1.docx-0-Gene_symbol
Genes (7): ACTB, CAT, CS, GPX1, MDH2, NDUFS1, SOD2
